Paper: PMC9217709
Gene lists read by software from the paper's tables and supplementary files (Rummagene). Names were converted to human gene symbols, whatever the organism studied; row order is not kept.

Column: aging-14-204112-s005.xlsx-Sheet1-Supplementary_Table_5_The_genes_included_in_the_blue_module
Caption: highest across all modules (cor=0.85, p=3.4e-179, Figure 9F). The blue module included 638 genes (**Supplementary Table 5**)
Genes (624): ABCB6, ABCG1, ABHD14A-ACY1, ACP5, ACSM5, ACTBL2, ACTL10, ADA2, ADAM8, ADAMDEC1, ADCK5, ADGRE1, ADGRE3, ADSS1, ADTRP, AFP, AGRP, AIM2, AJM1, AKR1C1, AKR1C2, ALDH18A1, ALOX5, ALOX5AP, APOA2, APOB, APOBEC3A, APOBR, APOC1, APOF, APOL3, APOL4, AQP9, ARHGAP18, ARHGAP30, ARHGEF19, ARHGEF6, ARID5A, ARMC12, ARRDC4, ASAH2, ASAH2B, ASGR1, ATAD3B, ATAT1, ATP1B1, ATP6V0A4, ATP6V0D2, ATP6V1C2, BARX1, BCL2A1, BCL9, BDH1, BHLHA15, BHLHE41, BHMT2, BPHL, BRSK2, BTK, C11orf21, C16orf54, C19orf38, C1QA, C1QB, C1QC, C1orf162, C1orf226, C1orf53, C1orf56, C20orf204, C2CD4D, C2orf15, C5AR1, CABYR, CACNB3, CADM4, CARD14, CARD16, CASKIN1, CASP5, CBR3, CBX4, CBX8, CBY2, CCDC87, CCL1, CCL18, CCL19, CCL2, CCL23, CCL24, CCL25, CCL7, CCR8, CCRL2, CD101, CD163, CD19, CD244, CD27, CD300C, CD300E, CD300LF, CD33, CD37, CD52, CD53, CD5L, CD68, CD69, CD70, CD79A, CD83, CDH1, CDH10, CDH15, CDX1, CEACAM21, CEACAM8, CGREF1, CHL1, CHML, CHRD, CHRNA5, CLDN10, CLDN3, CLEC12A, CLEC12B, CLEC4D, CLEC6A, CLEC9A, CLK2, CLPSL2, CMTM2, CNGB3, COL25A1, COL9A2, CPN1, CPNE5, CPS1, CRACR2B, CREB3L4, CRHR2, CRLF1, CRLF2, CRTAM, CTLA4, CXCL13, CXCL9, CXCR1, CXCR2, CYBB, CYP27A1, CYP27B1, CYP27C1, CYRIA, DAB2, DBNDD1, DCST1, DCST2, DCSTAMP, DDIT4L, DDO, DECR2, DEFB126, DERL3, DHRS11, DHRS13, DHTKD1, DMGDH, DNAJC5B, DNASE1, DNASE2B, DOCK8, DOK2, DPEP2, DUSP4, EDARADD, EDN2, EFNA3, EFNA5, EFNB2, EGR2, EIF2AK1, ELAPOR1, ELL3, EMILIN2, EMP3, ENO3, EPB41L2, EPB41L3, EPCAM, EPN3, ERICH5, ERO1B, ESRP1, ETS1, ETV4, EVI2B, FAM3B, FAM53A, FAM90A1, FBXO16, FCER1G, FCER2, FCGR3A, FCGR3B, FCN1, FCRL2, FCRL4, FCRL5, FERMT3, FFAR4, FGA, FGD3, FGG, FGL1, FGR, FKBP11, FLI1, FLVCR2, FOLR3, FOXO6, FOXP3, FPR1, FPR2, FRMD4A, FSAF1, FSCN2, FSTL4, FURIN, FXYD4, G6PC1, GALNTL6, GBP4, GCAT, GFRA2, GFUS, GGN, GIMAP1, GIMAP4, GIMAP6, GIMAP7, GLDN, GLIPR2, GMFG, GNGT2, GOLGA7B, GPBAR1, GPD1, GPR65, GPR84, GPT2, GRB14, GRB7, GRHL1, GTSF1L, GYG2, GYPC, HAL, HAMP, HAPLN3, HBD, HCAR1, HCST, HGD, HID1, HK3, HLA-DOA, HLA-DRB5, HLA-E, HMHB1, HMOX1, HOXC10, HOXC11, HOXC13, HOXC9, HPN, HPS5, HSF4, HSPB9, HVCN1, HYAL4, ICA1, IFNG, IGLL1, IGLL5, IKBKE, IL13, IL17A, IL18R1, IL21, IL27, IL2RA, IL4I1, IL6, IL7R, INHA, INSL3, IQANK1, IRF8, ISYNA1, ITGAL, ITGAX, ITIH6, ITM2A, JAK3, JAML, JPT2, KAT2A, KCNAB2, KCNG2, KCNJ10, KCNJ5, KCNK15, KCNN3, KCNU1, KDM5B, KLF10, KLF6, KLHDC7B, KLRF1, KMO, KRT36, KRT79, KRTAP4-1, KRTAP5-1, KRTCAP2, KRTCAP3, LAG3, LAIR1, LAPTM4B, LAPTM5, LARGE2, LBX2, LCN12, LCP1, LGR4, LGSN, LILRA1, LILRA5, LILRA6, LILRB3, LIME1, LIPA, LPXN, LRRC25, LST1, LY86, LYSMD1, MAB21L3, MAMDC4, MAP10, MAP3K3, MARCO, MARVELD3, MATK, MC1R, MCEMP1, MCOLN1, MEF2B, MESP1, MFNG, MFSD6L, MGST1, MIXL1, MMACHC, MMP17, MMP19, MMP8, MMP9, MNDA, MRAS, MRC1, MRM1, MRPL24, MS4A14, MS4A3, MS4A4A, MS4A7, MSR1, MST1, MSTO1, MT1M, MTG1, MUC20, MUC4, MYBPC2, MYO1F, MYO7A, MZB1, NALF2, NANOS1, NCF1, NCF2, NCKAP1L, NCR1, NECTIN4, NET1, NFAM1, NFATC4, NHSL3, NKG7, NLRC4, NOXA1, NPAS3, NPIPB6, NPW, NQO1, NRROS, NSMF, OAT, ODC1, OLR1, OMP, OPLAH, OSCAR, OVCH1, P2RX1, P2RX5, P2RY12, P2RY14, PAK3, PAK6, PALD1, PANX2, PAQR6, PDLIM4, PDYN, PEAK3, PGLYRP1, PHKA1, PIAS3, PIK3R5, PILRA, PITX2, PKD2L1, PLA1A, PLA2G2D, PLA2G4A, PLEKHG4B, PLEKHO2, PLGLB2, PLPP2, PMP22, PNOC, PNPLA6, PODXL2, POU2AF1, PPP1R16B, PRAM1, PREX1, PRF1, PRKCQ, PROK2, PROM2, PRR36, PRSS50, PRSS51, PTCRA, PTGDS, PTGER4, PTK6, PTPRO, PYDC1, QPRT, RAB25, RAB26, RAB38, RASD1, RASGRP2, RASGRP4, RBBP8NL, RETN, RGS18, RHBDL1, RHPN1, RILPL2, RNF207, ROR1, RPL3L, RTN1, RUFY4, RXFP2, S100P, S1PR4, SACK1H, SALL4, SAMD10, SAMHD1, SAPCD1, SBK1, SCARF1, SCIMP, SCIN, SCRIB, SDK1, SDS, SELENOP, SELPLG, SERPINA9, SH2D1B, SIGLEC1, SIGLEC11, SIGLEC14, SIGLEC7, SIRPA, SIRPB1, SIRPB2, SIRPD, SIRPG, SIX1, SLA, SLAMF7, SLC11A1, SLC14A2, SLC15A3, SLC16A14, SLC25A41, SLC26A1, SLC26A6, SLC28A2, SLC2A5, SLC2A9, SLC31A2, SLC33A2, SLC39A4, SLC4A3, SLC67A2, SLC6A12, SLC7A2, SLC7A7, SLCO2B1, SMIM22, SMOC1, SOCS3, SOWAHD, SOX12, SOX4, SPDEF, SPI1, SPIRE2, SPN, SPP1, SRCIN1, SRGN, SRMS, SRPK3, SRRM5, STAC, STAC3, STPG3, STRC, STUM, STX11, STX12, SYCE1L, SYCE3, SYT7, TAF1L, TARS2, TAS2R38, TBX15, TESC, TFAP2C, TFAP4, TFB2M, THEM5, THEMIS2, THNSL1, THPO, TIGIT, TIMP1, TIPE2, TLCD1, TLR4, TLR8, TM6SF1, TMED3, TMEM150B, TMEM156, TMEM184A, TMEM236, TMEM255A, TMEM273, TMEM52, TMEM59L, TMEM62, TMPRSS13, TNFAIP3, TNFRSF17, TNFRSF25, TNFRSF9, TNFSF12, TNNI2, TNS3, TOX2, TOX3, TRAF2, TRAP1, TRIM17, TRIM45, TRPV2, TSPAN12, TSPAN32, TTC24, TULP1, TYROBP, UBASH3B, UBD, UCN, URB1, VASH1, VAX2, VIM, VSIG4, VSIR, VTN, ZBED2, ZBP1, ZDHHC14, ZNF692, ZNF710, ZNF80

Column: aging-14-204112-s002.xlsx-Sheet1-Supplementary_Table_1_Common_DERNAs
Caption: were identified as key genes related to the immunophenotype of LUAD (Figure 4C and **Supplementary Table 1**)
Genes (1125): A2ML1, A4GNT, AADAC, ABCA4, ABCC11, ACKR1, ACP5, ACSM5, ACTN3, ADAM2, ADAM20, ADAM32, ADAM7, ADAMDEC1, ADAMTS18, ADAMTS19, ADAMTS20, ADAMTS8, ADCY8, ADGRB1, ADGRE1, ADH1A, ADH1B, ADH4, ADRA1A, ADRA1D, ADTRP, AFP, AGER, AGRP, AGTR2, AIM2, AKAIN1, AKR1C2, AKR7A3, ALB, ALDH3A1, ALLC, ALOX5, ALOX5AP, ALPI, ALX1, ALX3, AMBN, AMBP, AMELX, AMER2, AMER3, AMY1B, ANGPTL3, ANGPTL7, ANHX, ANKRD1, ANKRD18B, ANKRD30BL, ANKRD33, ANKRD36, ANKRD36B, ANKRD36C, ANXA13, APOB, APOBEC3A, APOBR, APOC1, APOL3, AQP9, ARC, ARHGAP30, ARHGAP36, ARHGEF6, ARMH2, ARTN, ASB11, ASCL1, ASIC2, ASIC5, ASPNAT, ATCAY, ATOH1, ATP2B2, ATP6V0A4, ATP6V0D2, B4GALNT2, BAMBI, BANF2, BARHL2, BASP1, BCHE, BCL2A1, BEST3, BHMT, BLID, BMX, BOLL, BPIFA2, BPIFB2, BPIFB6, BRINP2, BRSK2, BTK, BTNL3, BTNL8, C10orf71, C11orf21, C12orf56, C13orf42, C14orf39, C16orf54, C17orf78, C18orf63, C19orf38, C19orf67, C1QA, C1QB, C1QC, C1QL4, C1orf162, C1orf94, C2CD4D, C5AR1, C7, C8A, C9orf153, CA5A, CA6, CABYR, CACNG7, CADM3, CALCA, CALCB, CALY, CAMK2B, CAMP, CAPN13, CARD16, CARD18, CASKIN1, CASP14, CASP5, CASS4, CAV1, CBLN1, CBR1, CCBE1, CCDC150, CCDC154, CCDC196, CCDC83, CCKAR, CCL1, CCL14, CCL18, CCL19, CCL2, CCL23, CCL25, CCL26, CCL7, CCR8, CCRL2, CD101, CD163, CD177, CD19, CD244, CD27, CD300C, CD300E, CD300LF, CD300LG, CD33, CD37, CD52, CD53, CD5L, CD68, CD69, CD70, CD79A, CD83, CDC20B, CDH12, CDH16, CDH18, CDH19, CDH22, CDO1, CDX1, CDX2, CEACAM21, CEACAM7, CEACAM8, CELF3, CFHR4, CFHR5, CGA, CGB3, CGB5, CGREF1, CHAT, CHGB, CHI3L1, CHRDL1, CHRNA5, CHRNA9, CHRND, CHRNG, CILP, CIMAP1A, CIMIP2A, CLCA1, CLCA4, CLCNKA, CLDN18, CLDN6, CLEC2A, CLEC2L, CLEC4D, CLEC4E, CLEC4M, CLEC6A, CLGN, CLRN1, CNGA3, CNGB3, CNMD, CNTFR, CNTNAP4, COL11A2, COL25A1, COL2A1, COL6A5, COL6A6, COL9A1, COL9A3, COLEC10, CPA3, CPS1, CRABP1, CRCT1, CREB3L3, CREG2, CRHR2, CRISP1, CRTAM, CRYGD, CSAG1, CSAG2, CSAG3, CST4, CT47B1, CTAGE9, CTCFL, CTLA4, CTNNA2, CTSG, CTXN3, CTXND1, CWH43, CX3CR1, CXCL13, CXCL9, CYBB, CYP27A1, CYP2B6, CYP4F2, CYP4F3, CYP4F8, DAZL, DCAF4L2, DCAF8L1, DCN, DCSTAMP, DCX, DDC, DDO, DDX53, DEFA4, DEFA5, DEFA6, DEFB126, DEFB4B, DEPDC7, DERL3, DGKB, DKK4, DLK1, DLX1, DLX2, DLX5, DMP1, DMRT1, DNAH14, DNAJC12, DNAJC5B, DNASE1L3, DNASE2B, DOK2, DPEP2, DPPA5, DPT, DSG1, DSG3, DSG4, DSPP, DUOX2, DUOXA2, EDARADD, EDDM3A, EDDM3B, EDN2, EFCAB3, EGR2, EIF4E1B, ELOA2, EMP3, EMX2, EN1, ENO3, ENPP6, ENTHD1, EPHA5, EPYC, EREG, ERVFRD-1, ERVMER34-1, ESX1, ETNPPL, EVI2B, EVX2, EZHIP, F11, F7, FABP4, FABP7, FAM135B, FAM163A, FAM171A2, FAM180A, FAM186A, FAM25A, FAM9A, FAM9C, FANCD2OS, FAT3, FBN2, FBN3, FCAR, FCER1G, FCER2, FCGR3A, FCN1, FCN3, FCRL4, FER1L6, FERMT3, FEV, FGA, FGB, FGF19, FGF20, FGF21, FGF3, FGF4, FGF5, FGFBP2, FGL1, FGR, FLRT1, FMO2, FMR1NB, FNDC9, FOLR3, FOXG1, FOXP3, FPR1, FPR2, FRG2, FSHB, FSIP2, FSTL5, FTHL17, FURIN, FXYD2, FXYD4, FZD10, G6PC1, GABRA4, GABRB1, GABRG3, GABRR1, GABRR3, GAGE1, GAGE12J, GAGE2A, GAL, GAL3ST3, GALNT13, GALNTL6, GALR1, GALR2, GALR3, GBP4, GBP6, GCG, GCGR, GCKR, GDAP1L1, GDF6, GDPD2, GFRA2, GFY, GIMAP1, GIMAP4, GIMAP6, GIMAP7, GIMAP8, GJA10, GK3, GKN1, GLIPR2, GMFG, GNAT3, GNGT2, GNRH2, GNRHR, GOLGA6L7, GP2, GPA33, GPC2, GPC5, GPD1, GPIHBP1, GPR142, GPR15LG, GPR22, GPR26, GPR50, GPR52, GPR65, GPR84, GPX2, GRIA1, GRIA4, GRM4, GSG1L2, GUCA2A, GUCA2B, GUCY2C, H2BC1, HAMP, HAO1, HAP1, HAS1, HBB, HBE1, HCK, HCN1, HCST, HDGFL1, HEPACAM2, HHATL, HHLA1, HK3, HLA-DOA, HLA-DRB5, HLA-E, HMX3, HOXA13, HOXA9, HOXC10, HOXC11, HPGDS, HPX, HRG, HRH3, HSD3B1, HTR2C, HTR3B, HTR3C, HTR4, HTR6, HVCN1, IFITM5, IFNG, IFNK, IGDCC3, IGF2BP1, IGFL2, IGLL1, IGLL5, IL17A, IL17C, IL21, IL22RA2, IL27, IL2RA, IL33R, IL34, IL4I1, IL7R, INHA, INHBE, INMT, INS, INSL4, INSL6, INSM1, INSRR, INSYN2A, INSYN2B, IRF8, IRX4, ITGAL, ITGAX, ITIH6, ITLN1, ITM2A, IZUMO2, JAML, KCNAB2, KCNB1, KCNC2, KCNJ13, KCNJ18, KCNJ5, KCNJ9, KCNK16, KCNK2, KCNN1, KCNT1, KCNU1, KCNV2, KCTD4, KIAA1210, KIF19, KL, KLB, KLHDC7B, KLHL33, KLK12, KLK13, KLK14, KLK15, KLK3, KLK8, KLRC2, KNCN, KNG1, KPRP, KRT16, KRT20, KRT3, KRT31, KRT33A, KRT34, KRT37, KRT72, KRT76, KRT79, KRTAP29-1, KRTAP5-7, KRTDAP, LAG3, LAIR1, LAPTM5, LCN12, LCN15, LCP1, LEFTY1, LENEP, LGALS13, LGALS14, LGALS7, LHFPL4, LHX1, LHX5, LILRA1, LILRA5, LILRA6, LILRB3, LIN28A, LIN28B, LIPA, LIPI, LMX1A, LPXN, LRP1B, LRRC25, LRRC26, LRRC38, LRRD1, LRRTM1, LRRTM4, LST1, LTF, LUZP4, LY6D, LY86, LYZ, MAB21L2, MAEL, MAGEA10, MAGEA12, MAGEA3, MAGEA9B, MAGEB16, MAGEB2, MAP1LC3C, MARCO, MAS1L, MATK, MATR3, MCEMP1, MDFI, MDGA2, MEI4, MEP1B, MET, METTL21C, MFAP4, MGAM2, MIA, MKRN3, MLLT11, MMP12, MMP13, MMP26, MMP3, MMP7, MMP9, MNDA, MPC1L, MRC1, MS4A4A, MS4A7, MSMB, MSR1, MST1, MSTN, MTMR7, MUC17, MUCL1, MYADML2, MYBPC1, MYBPC2, MYBPH, MYCN, MYH1, MYL2, MYLK3, MYO1F, MYPN, MYT1L, MZB1, NAA11, NBPF4, NBPF6, NCF1, NCF2, NCKAP1L, NCR1, NDST4, NEB, NEBL, NEFL, NEFM, NEURL1, NEUROD1, NEUROG3, NFAM1, NKAPL, NKD1, NKG7, NKX2-3, NKX2-5, NKX6-1, NLRP11, NLRP13, NLRP5, NLRP7, NLRP8, NOTUM, NPC1L1, NPFFR2, NPIPB8, NPTX2, NPW, NPY, NR0B1, NRROS, NSG2, NT5E, NTNG2, NTRK2, NTSR2, NXF3, NXPE1, NXPH1, OASL, OBP2A, ODC1, OLFM4, OLIG3, OLR1, ONECUT3, OPTC, OR10AD1, OR10G2, OR13H1, OR1F1, OR1J1, OR1J4, OR1Q1, OR2H2, OR4A16, OR4C6, OR51E1, OR8A1, OR9A4, ORM2, OSCAR, OTOGL, OTOS, OTX2, P2RX1, P2RX2, P2RY12, PABPC1L2A, PADI1, PAGE1, PAGE2, PAGE2B, PAGE5, PANX3, PAQR9, PASD1, PATE4, PAX2, PAX7, PBOV1, PCDH10, PCDH8, PCDHA5, PCDHA8, PCDHA9, PCDHGA8, PCP4, PCSK1, PCSK2, PDC, PDCL2, PDE1C, PDX1, PDZRN4, PEX5L, PGC, PHOX2B, PI15, PI3, PIK3R5, PILRA, PIRT, PITX2, PKD2L1, PLA1A, PLA2G2D, PLCZ1, PLEKHO2, PLK5, PNLIPRP1, PNMA5, PNMA6E, PNMA6F, PNPLA5, POU3F3, POU4F1, POU5F2, POU6F2, PPBP, PPEF1, PPP1R16B, PPP1R17, PPY, PRAC1, PRAC2, PRAM1, PRAME, PRB1, PRB2, PRB3, PRB4, PRDM7, PRF1, PRG4, PRH2, PRLHR, PROC, PRODH2, PROKR1, PRR4, PRSS37, PRSS38, PRSS48, PRSS50, PRSS56, PSG1, PSG11, PSG3, PSG4, PSG8, PTCRA, PTGDS, PTPRN, PTPRO, PTPRQ, PTX3, PVALEF, PVRIG, PYDC1, PYY, QRFPR, RAB26, RAB40AL, RAD21L1, RASGRP2, RASGRP4, RBM46, RBP3, RCOR2, REC114, REDIC1, REG1A, REG1B, REG3A, REG3G, REG4, RET, RETN, RETNLB, RFX6, RGS18, RGSL1, RHOV, RHOXF2B, RIMBP2, RNF113B, RNF186, RNFT2, RPE65, RRAD, RSPH6A, RSPO1, RTBDN, RTP1, RUFY4, S100B, S100P, SACK1F, SAMHD1, SBK2, SCG2, SCG3, SCGB1A1, SCIMP, SCML2, SCN2B, SCN4A, SCN5A, SCX, SELENOV, SELPLG, SERPINA7, SERPINA9, SERPINB13, SERPING1, SERTM1, SERTM2, SEZ6L, SFTPA1, SFTPA2, SFTPC, SHISA9, SHISAL2B, SHOC1, SHOX2, SI, SIGLEC1, SIGLEC11, SIGLEC14, SIGLEC5, SIGLEC6, SIGLEC7, SIM2, SIRPA, SIRPB1, SIRPB2, SIRPG, SIX2, SLA, SLAMF7, SLC12A3, SLC13A5, SLC14A2, SLC15A1, SLC15A3, SLC15A5, SLC17A4, SLC18A3, SLC22A8, SLC25A2, SLC25A21, SLC26A3, SLC28A2, SLC2A2, SLC2A5, SLC30A10, SLC31A2, SLC35F4, SLC38A4, SLC38A8, SLC3A1, SLC5A12, SLC5A7, SLC6A12, SLC7A14, SLC7A2, SLC7A7, SLC7A9, SLCO1A2, SLCO1B1, SLCO2B1, SLCO6A1, SLPI, SMAD9, SMIM18, SMOC1, SNAP25, SNTG1, SORCS3, SOWAHD, SOX1, SOX11, SP5, SP9, SPACA3, SPATA31E1, SPDYA, SPDYC, SPDYE1, SPI1, SPIC, SPIN2A, SPINK13, SPINK4, SPINK9, SPINT4, SPMIP5, SPMIP9, SPN, SPOCK3, SPP2, SPRR2B, SPRR2D, SPRR2E, SPRR2F, SPRR2G, SRARP, SRPX, SST, SSTR5, SSX1, SSX3, ST18, ST8SIA2, ST8SIA3, STAC, STAC2, STARD8, STMN2, STUM, STX11, STXBP5L, SULT1C3, SUMO4, SVOP, SYNDIG1L, SYNPR, SYT13, TAAR1, TAC1, TAC3, TAS2R13, TAS2R19, TAS2R20, TAS2R3, TAS2R30, TAS2R31, TAS2R38, TAS2R43, TAS2R46, TAS2R50, TAS2R60, TAT, TBR1, TBX10, TCEAL2, TCF21, TCF24, TCN1, TENM1, TERT, TET1, TEX13B, TFAP2B, TFF3, TIGIT, TIMP3, TIPE2, TKTL1, TLL2, TLR10, TLR4, TLR8, TLX2, TLX3, TM4SF20, TMEFF1, TMEM150B, TMEM179, TMEM196, TMEM244, TMEM273, TMEM72, TMIGD1, TMPRSS11D, TMPRSS11F, TNFRSF17, TNFRSF9, TNFSF11, TNMD, TNNI2, TNNT3, TPH2, TPSAB1, TPSB2, TPSD1, TRH, TRIM17, TRIM43, TRIM48, TRIM49, TRIM67, TRIM71, TRIM72, TRPC5, TRPV1, TRPV2, TSBP1, TSHR, TSPAN32, TSPY1, TSPY2, TSPY3, TSPYL6, TTC24, TTC6, TTR, TUBA3E, TUBB2B, TUNAR, TXNDC2, TYROBP, UBD, UCHL1, UCN3, UCP1, UGT2A3, UGT2B11, UGT2B15, UGT2B28, UGT2B4, UGT3A1, UNC13C, UNC5D, UPK1B, UPK2, UPK3B, UTS2R, VAX1, VCX3A, VEGFD, VGF, VIT, VSIG4, VSX2, VTN, VWA5B2, VWC2L, WDR72, WFDC5, WNT1, WNT16, WNT7A, YBX2, ZAN, ZBP1, ZBTB20, ZDHHC22, ZFP42, ZG16, ZIC1, ZIC3, ZIC4, ZMAT4, ZNF460, ZNF492, ZNF676, ZNF695, ZNF729, ZNF732, ZNF80, ZNF98, ZNF99, ZP2
